Paper: PMC2780955
Source: Rummagene, which extracts columns of genes from supplementary tables. Genes are given as human symbols even where the study used another organism, and not in the table's order.

Column: dsp022.nxml--Gene_symbol
Caption: that were different from those already obtained for the genes with alternative TSSs (Table **3**)  Expressions of a selected list of 261 FEV-containing cDNAs (155 genes)Pld5FGF13CHRNB1_preSNAP91UnknownPRCP_preBTBD10CRISPLD1RAPGEF4APBB1PPFIBP2SGCBSTAUPPP2R2BCLTCL1RIMS1ARHGEF3CHN2RAB37DOCK4RARGPPFIA2SH3KBP1GRIA1_preEML2ARHGEF7DYSFPEX5LPLEKHG5MCF2TBR1CTNNA2ADCY5HDAC4LARGE1SLC44A5PHF21BINPP4BEXOC4SNCAIPTJP2NEDD4LCACNB3A2ML1
Genes (31): ODAD2 PEX5L MAGI2 LARGE1 ARHGEF6 PPP2R5A SLC6A9 HDAC4 MAP7 CALB1 CRISPLD1 PDK1 CCNA1 RAPGEF4 ELAVL4 KIFC3 APBB1 ATPAF1 DCLK1 NRK DLG4 GRAP2 IQGAP2 SLC26A4 NOX4 MCF2 EOMES RIMS2 ANO3 ETV1 GTPBP3

Column: dsp022.nxml--Gene_symbol_1
Genes (42): PHF21B PTPN3 ODAD2 ARHGEF7 GNE MARCHF7 TJP2 TPCN1 SPRED2 PPM1F MLLT3 PPFIA2 EXOC4 PPP2R5E CTNNA2 PTPN4 APPL2 DLGAP1 GAB1 CUL4B IQGAP2 DLG2 AMPD3 TMC5 PDZRN3 HDAC9 AKT1 TP73 DOCK4 KMT5B APBB1 CLASP1 GPHN EOMES CHN2 SH3KBP1 IDE RIMS1 KIF2C POMGNT1 TSPAN5 WDR59

Column: dsp022.nxml--Gene_symbol_2
Genes (44): APLP1 ST7L FGF11 AMOTL2 LIMS1 EML2 SNCAIP NRK PCYT2 POMGNT1 MTMR1 FGR GPR161 PLEKHG5 DYSF ARHGEF3 SLC2A14 CLTCL1 FBLN2 MYRIP CUL2 CHST10 DNPEP HDAC9 PDZRN3 LOXHD1 CPNE6 MOV10L1 FGD4 OXR1 SLC5A1 SYBU MAGI2 CLASP1 JARID2 SLC44A5 ANO3 EPS15 SLC43A2 KLHL13 KLHL12 TFEC KIFC3 FKBP8

Column: dsp022.nxml--Gene_symbol_3
Genes (39): CLTCL1 NEDD4L CHN2 DOCK4 RAPGEF4 SLC44A5 RIMS1 ARHGEF7 ADCY5 EML2 INPP4B CTNNA2 LARGE1 FGF13 TBR1 TJP2 SH3KBP1 CRISPLD1 HDAC4 PHF21B RAB37 DYSF CACNB3 PLEKHG5 A2ML1 MCF2 APBB1 PPFIBP2 STAU1 SNCAIP ARHGEF3 PPFIA2 PPP2R2B SGCB SNAP91 RARG EXOC4 BTBD10 PEX5L
